Paper: PMC11786429
Gene lists read by software from the paper's tables and supplementary files (Rummagene). Names were converted to human gene symbols, whatever the organism studied; row order is not kept.

Column: 12931_2025_3120_MOESM2_ESM.docx-0-genes
Genes (7): BRD9, BRD4, BRD3, BRD1, BRD7, BRD2, BRD8
